Paper: PMC6930517
Source: Rummagene, which extracts columns of genes from supplementary tables. Genes are given as human symbols even where the study used another organism, and not in the table's order.

Column: phmt-10-157.nxml--Gene
Caption: which may suggest the diagnosis. Common physical abnormalities associated with CNS are summarised in **Table 1**  CNS Genotypes and Their Associated Features17–21,23–26NPHS1NPHS2NPHS3WT1LAMB2LMX1BADCK4COQ2COQ6PDSS2PODXLPMM2CD2AP
Genes (9): PODXL LMX1B CD2AP NPHS2 LAMB2 PMM2 NPHS1 WT1 PLCE1
